Paper: PMC13701706
Source: Rummagene, which extracts columns of genes from supplementary tables. Genes are given as human symbols even where the study used another organism, and not in the table's order.

Column: v1.xml-Table_2-Protein
Genes (7): ADAMTS13, KRT79, PI16, PUS7, SAA2, SUN3, TEX13B
